Paper: PMC5018394
Gene lists read by software from the paper's tables and supplementary files (Rummagene). Names were converted to human gene symbols, whatever the organism studied; row order is not kept.

Column: v1.xml-Table_2-Gene
Genes (6): ABCC8, GCK, HNF1A, HNF1B, HNF4A, INSR
